Paper: PMC7568774
Gene lists read by software from the paper's tables and supplementary files (Rummagene). Names were converted to human gene symbols, whatever the organism studied; row order is not kept.

Column: MI2020-3432587.nxml--Name
Caption: selected using the CytoHubba plugin according to the MCC method are sequentially ordered in **Table 1(b)**  (b) The top 20 genes in the network ranked by maximal clique centrality (MCC)ELANESLPIHPPTX3DEFA4BPICAMPORM1LCN2MMP9PGLYRP1RAB27AMMP8LTFTCN1LRG1RETNARG1OLFM4CHI3L1
Genes (20): ARG1 BPI CAMP CHI3L1 DEFA4 ELANE HP LCN2 LRG1 LTF MMP8 MMP9 OLFM4 ORM1 PGLYRP1 PTX3 RAB27A RETN SLPI TCN1
